Paper: PMC12425804
Gene lists read by software from the paper's tables and supplementary files (Rummagene). Names were converted to human gene symbols, whatever the organism studied; row order is not kept.

Column: 41588_2025_2305_MOESM5_ESM.xlsx-Fig_5d-g_ExFig_1a_7c-NAME
Genes (58): PPAN HK2 DCTPP1 NDUFAF4 CBX3 RRP9 RRP12 IPO4 MYC WDR74 NOLC1 BYSL SLC29A2 PPRC1 MCM5 FARSA MAP3K6 IMP4 HSPD1 TCOF1 UTP20 CDK4 MCM4 NPM1 DUSP2 GRWD1 GNL3 WDR43 TFB2M NOP16 PES1 LAS1L NOP2 TMEM97 SRM RCL1 SORD HSPE1 NOP56 RABEPK EXOSC5 MPHOSPH10 AIMP2 NIP7 DDX18 SLC19A1 SUPV3L1 UNG PA2G4 PRMT3 PLK4 PLK1 NOC4L MYBBP1A MRTO4 FASTKD4 PHB1 PUS1
